Paper: PMC12067127
Gene lists read by software from the paper's tables and supplementary files (Rummagene). Names were converted to human gene symbols, whatever the organism studied; row order is not kept.

Column: ml5c00147_si_002.pdf-6-Kinase_1
Genes (14): IRAK1, IRAK4, JAK3, LIMK1, LRRK2, LYN, MAP2K1, MKNK2, PAK4, PLK1, RPS6KA1, SIK1, SIK2, SYK

Column: ml5c00147_si_002.pdf-10-Kinase
Genes (17): IRAK1, IRAK4, JAK3, LIMK1, LRRK2, LYN, MAP2K1, MKNK2, NTRK3, PAK4, PLK1, RPS6KA1, SIK1, SIK2, SYK, TAOK1, WEE1

Column: ml5c00147_si_002.pdf-12-Kinase
Genes (17): IRAK1, IRAK4, JAK3, LIMK1, LRRK2, LYN, MAP2K1, MKNK2, NTRK3, PAK4, PLK1, RIPK3, RPS6KA1, SIK2, SYK, TAOK1, WEE1

Column: ml5c00147_si_002.pdf-15-Kinase
Genes (30): CDC42BPG, CLK1, CLK2, CLK3, CLK4, CSK, DAPK1, DAPK2, DCLK1, DCLK2, DDR1, DDR2, DMPK, DYRK1B, DYRK2, DYRK3, DYRK4, EGFR, EPHA1, EPHA2, EPHA3, EPHA4, EPHA5, EPHA6, EPHA7, EPHA8, EPHB1, EPHB2, EPHB3, EPHB4

Column: ml5c00147_si_002.pdf-16-Kinase
Genes (22): CSF1R, FER, FGFR1, FGFR2, FGFR3, FGFR4, FGR, FLT3, FYN, GRK1, GRK2, GRK3, GRK4, GRK5, GRK6, GRK7, HCK, HIPK1, HIPK2, HIPK3, HIPK4, MAPK3

Column: ml5c00147_si_002.pdf-17-Kinase
Genes (28): IGF1R, INSR, IRAK1, IRAK4, ITK, JAK1, JAK2, JAK3, KSR1, KSR2, LATS1, LATS2, LCK, LIMK1, LIMK2, LRRK2, LYN, MAK, MAPK10, MAPK8, MAPK9, MAPKAPK2, MAPKAPK3, MARK1, MARK3, MARK4, MAST3, STK11

Column: ml5c00147_si_002.pdf-18-Kinase
Genes (24): MAP2K1, MAP2K2, MAP2K3, MAP2K4, MAP2K5, MAP2K6, MAP2K7, MAP3K1, MAP3K2, MAP3K21, MAP3K3, MAP3K6, MASTL, MELK, MKNK1, MKNK2, MUSK, MYLK3, MYLK4, MYO3A, NEK1, NEK11, NEK2, STK26

Column: ml5c00147_si_002.pdf-20-Kinase
Genes (21): DSTYK, PLK1, PLK2, PLK3, PRKX, PTK2B, RAF1, RET, RIPK2, RIPK4, ROCK1, ROCK2, RPS6KA1, RPS6KA2, RPS6KA3, RPS6KA6, SBK1, SGK1, SGK2, SIK1, SIK2

Column: ml5c00147_si_002.pdf-22-Kinase
Genes (13): TTBK2, TXK, TYK2, ULK1, ULK2, ULK3, VRK1, VRK2, WEE1, WNK1, WNK2, WNK3, ZAP70
